Paper: PMC4054807
Gene lists read by software from the paper's tables and supplementary files (Rummagene). Names were converted to human gene symbols, whatever the organism studied; row order is not kept.

Column: gb-2013-14-3-r28-S3.XLSX-lrt_turtle-Protein
Caption: Tables S1-S17, and Additional file 2 contains Figures S1-S12). We also provide Additional file **3**  Additional file 3Selection scan analysis. The sheet labeled mwu_turtle_go provides additional information on the enrichment of GO categories for positive selection on the western painted turtle, while the sheet labeled lrt_turtle lists all genes under positive selection on the western painted turtle lineage. All genes with nominal P values <0.05 (likelihood ratio branch-site test) are shown, and the 671 genes that were statistically significant after applying multiple testing correction (FDR <0.1) are also noted  Click here for file
Genes (818): A4GNT, AASS, ABCC4, ABCF3, ABCG5, ABHD18, ABHD3, ACAD11, ACAD8, ACO2, ACOT13, ACOT9, ACP2, ACSS2, ACTR8, ADAMTS3, ADGRA3, ADGRB3, ADGRG6, ADH4, ADHFE1, ADORA3, AFDN, AGXT2, AIFM1, AIMP2, AKTIP, ALDH1A1, ALDH1A2, ALDH8A1, ALG11, ALG2, ALG6, ALS2, ALX1, AMPD1, AMPD2, AMZ1, ANGPTL1, ANGPTL5, ANK2, ANKRD1, ANKRD10, ANKRD11, ANKRD17, ANKRD54, AOPEP, APC, APEX1, APPL2, AQP3, AQP4, ARGLU1, ARHGAP15, ARHGEF11, ARHGEF38, ARID1B, ARID2, ARID5B, ARL14, ARSD, ASB1, ASB14, ASB18, ASB7, ASIC1, ASNSD1, ATMIN, ATOSA, ATP5F1B, ATP5MC3, ATP5PD, ATXN2, ATXN7L1, B3GNT5, BAG2, BAG5, BAMBI, BARX1, BAZ2B, BCAR3, BCHE, BCL10, BCL11B, BCL9, BDKRB2, BEST3, BET1, BICDL1, BLTP1, BLZF1, BORA, BRAP, BRD10, BRWD1, BTAF1, BTBD7, C19orf12, C1GALT1, C1orf198, C7orf25, CACNA2D1, CADM1, CALHM6, CAMSAP1, CANX, CASD1, CASP10, CASP3, CASP6, CCDC112, CCDC171, CCDC198, CCDC88A, CCKAR, CCNA1, CCNE1, CCNG1, CCNJ, CCNK, CCR10, CCR4, CCR5, CD180, CDH20, CDIN1, CDKL3, CDKN2C, CDR2L, CDS1, CEMIP2, CENPL, CEP170, CEP350, CFAP206, CFAP69, CFL2, CHAD, CHD7, CHMP3, CHN1, CHRAC1, CHRM3, CHRNA1, CIT, CKMT2, CLASP2, CLIP4, CLK1, CMC1, CNKSR3, CNP, CNPY1, CNTN2, COG4, COL16A1, COL2A1, COL8A2, COLGALT2, COQ10B, COQ6, COQ8A, CORT, COX15, COX20, COX7A2, CP, CPB1, CPS1, CREB5, CRHBP, CRISPLD1, CRYBG2, CRYZ, CTTNBP2NL, CUL1, CWH43, CYP1A1, CYP2R1, CYP51A1, DACT1, DAP3, DBT, DCK, DCN, DCPH1, DCX, DDB2, DDX5, DENND3, DHRS9, DHX57, DICER1, DIP2B, DIRAS2, DISP1, DLG5, DLST, DLX5, DMAC2L, DMD, DMRT2, DNAH10, DNAH17, DNAJA2, DNAJC25, DNASE2B, DOCK9, DPM1, DPP8, DST, DUSP14, DUSP19, DUSP5, DUSP6, E2F7, EBF2, EBNA1BP2, EDNRA, EGLN1, EIF2A, EIF3M, ELK4, EMSY, ENOPH1, ENPP2, ENPP4, ENPP7, EOGT, EOLA1, EPB41L3, EPCIP, EPHX4, ERAP1, ETFDH, ETV1, EVPL, EWSR1, EXD2, F2RL2, FABP2, FAM135A, FAM217B, FAM91A1, FANCI, FASTKD3, FBXL14, FBXO48, FBXW4, FCHSD2, FGD2, FGFR2, FHL1, FILIP1L, FKBP11, FLI1, FLRT2, FNIP1, FOXP2, FOXRED2, FRMD5, FSHB, FTO, FZD6, GABRA1, GALK1, GALNT7, GCC2, GCNT3, GCNT4, GDAP1, GDNF, GEMIN6, GFM2, GGA3, GGNBP2, GGT7, GIN1, GLI3, GLIS3, GLT8D1, GLYCTK, GNPAT, GNPTAB, GOLGA5, GON4L, GOT1, GPD2, GPM6B, GPR158, GPR160, GPR171, GPR183, GPR34, GPR37L1, GPRC6A, GPSM2, GREB1L, GSS, GTF3A, GTF3C3, HDX, HEATR5B, HECTD1, HELZ, HEPACAM2, HESX1, HEY1, HIF1AN, HMCN1, HMG20A, HMGB2, HMGCS1, HNRNPA2B1, HNRNPD, HNRNPLL, HOXA10, HOXA2, HTR1B, HYAL1, IFT122, IFT70A, IKBIP, IL6ST, IMMP1L, ING1, INPP4B, INPP5F, IQGAP2, IRF6, ITGA4, ITGB1, JCAD, JMJD1C, JOSD1, JPT1, KALRN, KANSL1L, KBTBD12, KCNA10, KCNE2, KCNG1, KCNV1, KCTD20, KDM5A, KHDC4, KIAA0825, KIDINS220, KIF21A, KIF3A, KLF5, KLHL38, KLHL41, KPNA2, L3MBTL2, LAMA1, LARP1B, LARP4B, LEPROT, LETMD1, LGI1, LIN54, LMBRD2, LMO4, LMOD2, LNX2, LONRF1, LRBA, LRIG2, LRIG3, LRMDA, LRP2, LRRC10, LRRC17, LRRC18, LRRC23, LRRC34, LRRIQ4, LRRN1, LRRN3, LRRTM2, LRTM1, LSM14A, LSM14B, LTO1, LUC7L2, MAP2K5, MAP3K13, MAP3K20, MAP3K5, MAP3K8, MAT2B, MBD5, MCTP2, MDH2, MED8, MEIOC, METTL3, MFAP3, MFN1, MFNG, MICALL1, MIMS1, MKKS, MKX, MLX, MMAA, MMP13, MMS22L, MORC2, MOV10L1, MPDZ, MRAP2, MRPL32, MRPS30, MSANTD4, MTHFD1, MTMR14, MTMR7, MTR, MTRFR, MTX2, MTX3, MYB, MYBPC1, MYCBP, MYCBP2, MYD88, MYEF2, MYO10, MYO7B, MYRF, NAA25, NABP1, NCEH1, NCOA1, NDUFAF7, NDUFB9, NDUFS1, NEDD9, NEMP2, NEXN, NFAT5, NFKBIE, NFKBIZ, NFYC, NINJ2, NIPA2, NIPBL, NIPSNAP3B, NIT2, NKIRAS1, NONO, NPC1, NPEPPS, NPFFR2, NPRL2, NPY1R, NPY2R, NRAP, NRBF2, NRG1, NRIP1, NRP2, NSD3, NSFL1C, NTF3, NTNG1, NTS, NUCB2, NUDCD2, NUDT1, NUDT13, NUMB, NUP85, NWD2, OBI1, OBSCN, OMD, ORC6, OSGEPL1, OTOGL, OTOR, P2RY6, P2RY8, P4HB, PALS1, PAPSS2, PAQR3, PARD3, PARP8, PBX1, PCDH20, PCDHGC3, PCNP, PCNX1, PDCD6IP, PDE4B, PDHA1, PDIA4, PDK4, PDZRN4, PEBP1, PEF1, PGM1, PGS1, PHC1, PHF2, PHF20L1, PHKG2, PHLDA3, PHOSPHO2, PIEZO2, PIGS, PIGV, PIK3R3, PITRM1, PKD2, PLA2G15, PLA2G4F, PLAA, PLPP5, PMP2, PNPLA8, POGLUT3, POLR1D, POMT2, PON2, POPDC3, POU2F3, PPFIA1, PPID, PPM1B, PPM1E, PPP1R3C, PPP2R2A, PPP3CB, PRDM1, PRIMPOL, PRLR, PRMT9, PRPF39, PRPF6, PRRC2C, PRSS23, PRSS35, PRUNE2, PSMD6, PSMD7, PSMG3, PTCH1, PTGR3, PTGS2, PTK7, PTP4A2, PTPN7, PTPRB, PTPRD, PTPRO, PUS7L, QPCT, RAB11FIP2, RABGAP1L, RAD17, RAD54B, RAG1, RAI14, RALGAPA2, RANBP2, RARB, RARS2, RASGRF2, RASSF3, RASSF9, RBBP6, RBM33, RBM5, RBM6, RC3H1, RCAN1, RCN1, RECQL5, REV3L, RFESD, RGMA, RGS9BP, RHCG, RIMBP2, RIOK3, RIPOR2, RIPPLY2, RMC1, RNF139, RNF20, RNF213, RNF32, RNF6, RNFT1, RNPEP, RORA, RPE, RPL27, RPL9, RPN1, RRAGD, RTCA, RWDD3, S1PR3, SAMSN1, SANBR, SCAF11, SCAF4, SCG2, SCIN, SCRN3, SEC24A, SELENOT, SERPINB1, SERPIND1, SERPINF1, SERPING1, SESN1, SETBP1, SETD9, SFXN3, SH3GL2, SH3RF2, SH3TC2, SHC3, SHOC2, SHROOM2, SIKE1, SIRT3, SKIC3, SKIL, SLAIN1, SLC10A7, SLC11A1, SLC12A1, SLC12A6, SLC16A2, SLC16A6, SLC1A3, SLC25A16, SLC25A6, SLC35A1, SLC35C1, SLC35G1, SLC38A4, SLC39A10, SLC39A14, SLC40A1, SLC41A1, SLC44A2, SLC46A3, SLC4A7, SLC5A7, SLC68A1, SLC6A1, SLC6A17, SLC6A5, SLC6A7, SLC7A2, SLC9A8, SLF1, SLMAP, SMARCAD1, SMG7, SMPDL3A, SNRNP35, SOAT1, SOD1, SORL1, SPCS3, SPDL1, SPIC, SPRTN, SPRY2, SPTBN1, SRSF11, SS18, ST14, ST18, ST7L, ST8SIA3, STC2, STEAP4, STING1, STK16, STK36, STK38L, STRADA, STRBP, STT3A, STX19, SUCNR1, SULF1, SVIL, SYNE1, SYNE2, SYT4, TAB2, TACC1, TACC2, TAOK1, TASL, TBC1D1, TBC1D4, TBK1, TCEANC, TCP1, TENT4B, TFAP2C, TFAP2D, TFEB, TGIF1, THG1L, THRB, TIPARP, TLN2, TLR3, TMEM131, TMEM131L, TMEM132B, TMEM140, TMEM212, TMEM260, TMEM39B, TMEM67, TMEM81, TMTC3, TMTC4, TMX2, TNFAIP8, TNR, TNRC18, TNRC6A, TPRA1, TRAPPC10, TRAPPC13, TRAPPC3L, TRIB2, TRIM55, TRPC3, TRPM6, TRPS1, TSHZ2, TSLIG2, TSLIG3A, TTN, TUBD1, TUBE1, TUFM, TYRP1, UBA1, UBE2L6, UBE3A, UBE4B, UBN2, UFSP2, UGGT1, UGT1A1, UMPS, UQCC6, USP3, USP34, USP44, UTP15, UTP23, VAMP1, VCAN, VCPIP1, VEGFD, VEZT, VLDLR, VPS13A, VPS25, VPS54, WAPL, WASHC4, WDR17, WDR33, WDR36, WDR43, WDR47, WDR53, WDR7, WDR89, WDR91, WNT5A, WSB2, WTAP, XRN2, YAE1, YARS1, ZBTB21, ZBTB25, ZBTB41, ZBTB7C, ZC3H12C, ZDHHC16, ZDHHC6, ZEB1, ZFHX4, ZFPM2, ZFYVE1, ZFYVE16, ZFYVE26, ZGRF1, ZIC1, ZMYND11, ZNF507, ZNF536, ZNF608, ZNF827, ZPBP2, ZPR1, ZZZ3
